Paper: PMC12623329
Source: Rummagene, which extracts columns of genes from supplementary tables. Genes are given as human symbols even where the study used another organism, and not in the table's order.

Column: Table1.xlsx-supplementary_table_1-Unnamed_1
Genes (42): IL4I1 DBH ADH1A HGD NAA80 TYR AOX1 AOC3 ADH5 ADH1B ADH7 ADH1C TRMT11 ALDH1A3 BUD23 AOC2 COMT ALDH3B2 GOT1 TPO ADH6 TYRP1 MIF PNMT MAOB LCMT2 MAOA FAH GSTZ1 ADH4 HPD GOT2 METTL2B METTL6 DDC TH TAT ALDH3B1 HEMK1 ALDH3A1 DCT LCMT1

Column: Table1.xlsx-supplementary_table_3-supplementary_table_3_7_tyrosine-related_mRNA_by_multivariate_Cox_analysis
Genes (8): VAX1 NMUR1 GTF3C6 ZFP3 ID1 MEAK7 MAPK1IP1L MYO6
